Paper: PMC5447731
Gene lists read by software from the paper's tables and supplementary files (Rummagene). Names were converted to human gene symbols, whatever the organism studied; row order is not kept.

Column: fphar-08-00321.nxml--Gene_symbol
Caption: We determined the expression of CD24, CD34, CD44, CD**1**  PCR primers for multiplex-PCRCD24CD34CD44CD133ESAABCG2BAXBCL2L1 (BCL2-like1)Lgr5TBP
Genes (7): ABCG2, BAX, CD24, CD34, CD44, PROM1, TBP
